Source: Rummagene, which extracts columns of genes from supplementary tables. Genes are given as human symbols even where the study used another organism, and not in the table's order.

Genes (163): TRA2B NR2C2 DDX54 CHCHD6 PLEKHA7 SRPRA AP1M1 GTF3C1 ANKFY1 RETREG3 JMY RALY XAB2 FMNL2 DACH1 HNRNPA3 PSD3 HNRNPR UGCG SRD5A3 GOSR2 TRPS1 PNPLA2 CORO1A HAUS4 ELAVL1 DKC1 U2AF2 ANK3 SF3A2 TIAL1 ADAM10 EBNA1BP2 BTBD6 PHF8 WNK3 ZBTB2 DDX3Y DCUN1D1 NOP2 USP30 WASF2 SMAP2 PUM1 VRK3 DPP4 SAMM50 PISD KIRREL1 UGT2B17 LSM14B CHCHD3 SPCS3 SKIC8 HNRNPD SUCO VPS25 RNGTT XRCC1 HNRNPU VEZF1 CCNYL1 ARHGAP21 MRPS15 STX8 HMBOX1 PLEC BRIX1 KDM1A PAXX NEDD1 PIGM TBX3 PTBP1 RNF5 SMU1 ATP5PB SLC25A19 FTSJ3 HIVEP1 MATR3 AGPAT5 DR1 HNRNPL GPC6 EPB41L1 GET1 HIRA HNRNPA0 MPV17L2 MDH2 NFIC LTV1 UTP20 APP RAP2C GRHL2 KDM5A TRIM41 RHOT1 UBP1 RRAS WDR48 WRN PAPSS1 MIPEP DGKE ZFPL1 ARMC6 C1orf198 GYS1 SNRNP40 NUBP2 MTX3 GGCX DGAT1 SUGP2 TMEM161A PIGK SIN3B LAS1L GTF2H1 HERC2 WDR26 LAMP1 COG1 NOL11 ZBTB7B GRWD1 RAB5A CCDC127 IMMT STARD3 THRAP3 POR PMS2 CLDN12 ANAPC7 MEAK7 RBX1 XPNPEP3 ATP9A MSI2 DMAC2 MRPS21 ALYREF GALNT3 PRPF19 SMDT1 TIMM17B PNKD NDFIP1 TNFRSF10A GTPBP4 MTREX RNF11 PLEKHB2 HCFC1 HNRNPA2B1 DOLK HYCC1 ITGAV CSTF1
Column: supplementary_table1_cwae081.xlsx-Data-LNCaP_mass_spectrometry

Genes (46): PCM1 PRC1 ATP6V1G1 TMEFF2 NOP9 NAV1 CAMSAP3 EARS2 HTRA2 CUL1 SHCBP1 FAM8A1 SDSL OSBPL8 NKX3-1 TTF2 ELP3 AKR7A2 SLC25A40 PLEC TOMM6 TNFAIP1 EIF2AK2 SPCS1 NDUFAF3 PRPF40A COG8 PCBD1 CEP44 EHD1 PPP1R12A PEX5 EMC4 NCKIPSD FARP2 MACO1 NCOA2 GBE1 STXBP1 PPP1R12B CEP78 MAGI1 MYH10 PIH1D1 GRTP1 TOX4
Column: supplementary_table1_cwae081.xlsx-Data-Unnamed_1

Genes (166): PUF60 NSUN5 VPS29 ANAPC7 OVCA2 PGM3 IK COQ5 RREB1 LIG3 STBD1 TOX4 COASY GRHL2 SP1 ZKSCAN1 POLRMT ZMPSTE24 SHMT1 BROX ZFR CANX PMM2 TXNL1 FUNDC2 HK1 LMAN2 TARS1 PPP3CA UGGT1 CPD ZBTB7A RAD50 ASS1 FKBP15 CNOT11 TNPO2 LASP1 DIPK2A LEMD3 NAPG YTHDF2 VPS35 NXN G6PD UBE4A POLR2B CTPS1 RPL11 UBA6 SRSF2 DDX54 TTLL12 PRMT5 SKIC8 IPO8 PTMA CBX3 CTNNBL1 TMEM168 NAXE TCERG1 ABCF3 SPTLC2 TBX3 CIAO1 INF2 SEC24C GPI FARSB NANS ZBTB7B TMX1 BLVRA NIF3L1 NMT1 NEO1 HINT1 MTX1 H6PD GBE1 MBNL1 CPSF1 PRDX2 SCYL1 KRT9 DMAC2 SCARB2 LSM8 KDM5A OXSR1 PSMB3 RRP8 PMPCA ANXA4 DIDO1 LEMD2 SLC4A7 TIMM44 WDR64 ACTR5 RBX1 WIZ UBE2K UBLCP1 APEX1 RAB4A AKAP8 NDUFS4 MAGED2 GDI1 FKBP5 SRP54 EIF6 RTN3 CAP2 ATPAF1 NASP CPNE3 DDX17 SRRT GYG1 CABIN1 ALDH6A1 SPRYD7 SERPINH1 FAM3C DARS2 UBE2G1 MTA3 SMS TEX264 PDIA5 CHORDC1 RECQL ALDOC ATF7 TIGD2 LRRN1 SLC25A40 ADAM15 GTF3C5 THOP1 HNRNPU DENR HSPBP1 SNRNP40 EMSY CPT2 SAE1 TIPRL PAXX SLC1A5 CLPTM1L SIN3B SF3A1 PHF5A EGFR RAD23B PPP4R2 LARS2 BIN1 SYMPK WBP2 CEBPB XRCC1
Column: supplementary_table1_cwae081.xlsx-Data-LN95_mass_spectrometry

Genes (102): POLDIP3 COX5A SLC25A33 RPS15A DUSP23 NCS1 ACTN4 TPM1 DNAJC13 RFTN1 SLC27A2 SLC9A1 NEK9 RBM14 NME7 FMR1 AGO2 ZNF598 SDHD SLC46A1 TANC1 HIC2 HAUS6 STAU2 RASA3 VPS28 CEP250 CDK5RAP2 AFAP1 EMP2 CCDC51 GAPVD1 STK3 IQSEC1 TAPBP ICMT PLCD3 UMPS FXR1 COX7A2 CALD1 REXO2 PLEKHA7 SPIRE1 CSNK1D MYO6 APOB THOC1 CLMN LRRFIP1 KRAS RPL10 SNU13 GNAS MYH10 RFLNB ARHGAP32 RAB27A DHX30 APC CEP55 CGNL1 TRIM27 PLGRKT PABPC1 TSR1 DERL2 ZC3H11A TMED5 SORBS2 C1orf226 KIF23 TPM4 AAAS DCTN5 PRRC2A ACTR10 DIMT1 TSLIG3B EPN3 LAMB1 TRAF4 ARPC1A RPS25 PLEKHH3 MARK3 C6orf120 TMED1 HEXA TJP2 MIB1 ELP3 TRAPPC5 EXOC7 NAP1L1 TJP1 GOSR1 MYO5B ALG3 PLEKHN1 NONO RHOT1
Column: supplementary_table1_cwae081.xlsx-Data-Unnamed_4

Genes (21): DDX11 CEP76 NAT9 CEP70 CCDC138 RNF216 CARS1 MAGI1 CSE1L TIAL1 SCAF4 ETAA1 WSB1 CIRBP ZNF133 PCBP2 ADAM17 EMSY BPHL CTDSP1 ABCC4
Column: supplementary_table2_cwae081.xlsx-Data-A3SS

Genes (20): PTCD2 NCBP3 NOL8 TSPAN17 MAP3K12 CAND1 ZC3HAV1 CARS1 WTAP GET1 HPS5 PAXIP1 KLK4 PCNT MALT1 TMEM245 KAT2A CGRRF1 PDCD6 SASH1
Column: supplementary_table2_cwae081.xlsx-Data-A5SS

Genes (148): EDRF1 ATAD3B SS18L1 ITGB1 SFI1 PTPRS PYROXD1 INTS4 CSPP1 GTF2H2 ATP13A3 ZNF324B PPM1A IFT74 FBXO31 FAM221A GSE1 IFT88 TSC2 ATPAF2 U2SURP CD81 VAPB UBE2J2 KLHL28 SMPDL3A PAK4 CTDSPL2 PCBP2 LIMCH1 ZFYVE21 PIGQ HEBP2 PMEPA1 ARID1B UBE4B COPB2 ABCC4 FOXK2 C19orf12 CC2D1B HPS5 ERI3 POU2F1 SCAF11 ZFYVE16 ELOF1 SRSF6 VPS26B RPS3 YEATS4 NMRAL1 SRD5A1 OGT DIS3L2 ZC3H15 CRBN DLG1 PTCH1 ENY2 NDUFV3 MPRIP CHPF2 TRIM65 ANKRD10 COA1 CLOCK PARVB TPP2 RAB40C WDR27 ANK3 PPHLN1 KIAA0586 SETD5 CYLD NF1 TBL1XR1 YIPF6 EHMT1 BUD31 CRELD1 ARID4B PRMT2 FAM151B ALG9 TIMM23B UBE2B EMSY LYRM1 CCT3 SYNRG WAC CDK5RAP2 ZNF250 ADGRG1 OSBPL1A PDCD6 KCNAB2 ASH1L NME1 MANBAL TDP1 BOD1L1 USP10 MLPH GON4L RUBCN MKNK1 CCDC138 MCTP2 ARIH2 UBR1 AK2 SMARCA4 DENND1B TTC17 PALS1 L2HGDH NACA WIPI2 MYL6 GOLPH3L BBOF1 NUP37 SCARB1 TNFRSF19 SLC22A23 TAB2 TMEM245 ZNF384 CFAP69 AKR1A1 GTPBP4 FAM133B VASH2 EPB41 RBKS BRD2 ZNF680 PDSS1 TIAL1 SLC25A36 MICAL3 MEMO1 AR DHCR24 PTPN2
Column: supplementary_table2_cwae081.xlsx-Data-ES

Genes (7): XPO1 PPP2R2A CARS1 CSNK2A1 ANAPC5 RBM39 MMS22L
Column: supplementary_table2_cwae081.xlsx-Data-IR

Genes (187): GTPBP4 SASH1 FAM133B SCARB1 U2SURP RBKS CTDSPL2 KAT2A ITGB1 ANK3 AKR1A1 VAPB CDK5RAP2 PTCH1 SMARCA4 PPM1A ERI3 FOXK2 EDRF1 RAB40C TMEM245 TDP1 CTDSP1 C19orf12 SFI1 NCBP3 MYL6 HPS5 PMEPA1 PALS1 YEATS4 SCAF11 CSPP1 ANAPC5 PTPRS CAND1 EMSY BRD2 PYROXD1 CEP70 GSE1 CC2D1B TSC2 PAK4 VPS26B TIAL1 ARIH2 CRBN CCT3 KCNAB2 IFT74 PDSS1 NACA CGRRF1 SLC22A23 KLHL28 UBR1 RPS3 ZC3HAV1 ZNF133 NDUFV3 YIPF6 SRD5A1 L2HGDH TIMM23B TRIM65 CSE1L TTC17 ADAM17 ZFYVE21 MMS22L DHCR24 MLPH KIF23 EPB41 KIAA0586 CLOCK NAT9 PAXIP1 WAC MKNK1 AK2 BUD31 WDR27 UBE2B ANKRD10 PCBP2 INTS4 AR ELOF1 PPHLN1 OGT ZFYVE16 XPO1 WSB1 PTPN2 CD81 TSPAN17 LYRM1 NUP37 ABCC4 ZNF384 SETD5 PDCD6 COPB2 NMRAL1 SMPDL3A MAP3K12 ARID4B OSBPL1A TAB2 PCNT ATPAF2 DIS3L2 ATP13A3 GET1 USP10 NME1 NOL8 PTCD2 MANBAL GOLPH3L CFAP69 FAM151B TPP2 BOD1L1 CRELD1 RNF216 CEP76 FBXO31 GTF2H2 POU2F1 VASH2 KLK4 HEBP2 ASH1L SS18L1 MEMO1 BPHL SCAF4 SRSF6 ENY2 CCDC138 MICAL3 CHPF2 BBOF1 FAM221A SYNRG ALG9 ZNF250 TBL1XR1 ARID1B MPRIP PARVB DENND1B EHMT1 DLG1 ZNF680 DDX11 UBE4B CSNK2A1 SLC25A36 WTAP PPP2R2A LIMCH1 ZC3H15 ADGRG1 ETAA1 CARS1 GON4L RUBCN MAGI1 CYLD WIPI2 ZNF324B UBE2J2 IFT88 TNFRSF19 PRMT2 ATAD3B RBM39 NF1 PIGQ MCTP2 CIRBP MALT1 COA1
Column: supplementary_table2_cwae081.xlsx-Data-All

Paper: PMC11632362
